Paper: PMC3511168
Gene lists read by software from the paper's tables and supplementary files (Rummagene). Names were converted to human gene symbols, whatever the organism studied; row order is not kept.

Column: 1471-2148-12-183.nxml--Group
Caption: Strikingly, we find no evidence for common ancestry for any of these **2**  snoRNAs in deeply conserved intronsENSG00000221983ENSG00000142541ENSG00000143947ENSG00000213516ENSG00000204628ENSG00000241343ENSG00000147274*ENSG00000149273ENSG00000170515ENSG00000165502ENSG00000232055**ENSG00000215472ENSG00000145592ENSG00000109971
Genes (12): HSPA8, PA2G4, RACK1, RBMXL1, RPL13A, RPL17-C18orf32, RPL36A, RPL36AL, RPL37, RPS27A, RPS3, UBA52

Column: 1471-2148-12-183-S3.xls-Sheet1-Additional_data_file_2_SnoRNA-containing_genes_traceable_to_LECA_on_distribution
Caption: could be placed in LECA on distribution (Additional file 1: Figure S1; Additional file **3**)  Additional file 3Table listing snoRNA-containing genes traceable to LECA on distribution  Click here for file
Genes (1020): AAK1, AAR2, ABCA12, ABCB1, ABCB9, ABCC4, ABCF2, ABCG1, ABCG4, ABI1, ACADSB, ACIN1, ACMSD, ACSS2, ACTB, ACTBL2, ACTG1, ACTR3, ACTR3B, ACTR3C, ADCY10, AFG2A, AFG2B, AGAP1, AGAP4, AGBL4, AHSA1, AIG1, AKAP12, AKAP7, AKR1C1, AKR1C2, AKR1C3, ALDH3A2, ALG8, ALKBH8, AMMECR1, ANKHD1, ANKRD12, ANKRD27, ANKRD45, AP1B1, AP1G1, AP2B1, ARF1, ARF3, ARHGEF7, ARID2, ARIH1, ARK2N, ARPC2, ASAP1, ASAP3, ASCC1, ASH1L, ASS1, ATAD3A, ATAD3B, ATAD3C, ATCAY, ATG10, ATG16L1, ATG2B, ATIC, ATP11C, ATP13A1, ATP2A1, ATP2B4, ATP2C1, ATP5F1B, ATP5F1C, ATP6V0A4, ATP6V1D, ATP6V1G2, AURKA, AURKB, AURKC, B4GAT1, BAZ2A, BAZ2B, BBX, BCAS3, BLM, BMS1, BRAF, BRCA2, BRD7, BRIP1, BUD23, BUD31, BYSL, BZW1, BZW2, CAB39, CACTIN, CALR, CAMK1D, CAMK2G, CAMKK1, CAMKK2, CAMSAP1, CAND2, CAPZA1, CARM1, CARMIL1, CARS1, CATSPER2, CCAR1, CCDC124, CCDC158, CCDC25, CCNB1, CCNB1IP1, CCT6A, CCT6B, CDIPT, CDK11A, CDK12, CDK13, CDK14, CFAP299, CFAP300, CFAP53, CFAP58, CFAP70, CFDP1, CGN, CHAMP1, CHD3, CHD4, CHD6, CHD8, CHI3L1, CHI3L2, CHIA, CHIT1, CHLSN, CHPT1, CIRBP, CKAP5, CKS2, CLASP1, CLASP2, CLCN5, CLIP2, CLPTM1L, CLYBL, CMSS1, CNGA1, CNGA2, CNGA3, CNN3, CNOT1, CNOT2, COG3, COG5, COG7, COMMD10, COP1, COPS5, COX10, CPA2, CPA4, CPNE4, CPSF3, CPSF7, CRB1, CRBN, CREBBP, CRNKL1, CS, CSE1L, CSNK1G1, CSTF1, CSTF2, CTSF, CUL1, CUL4B, CUL5, CUL7, CWC22, CWF19L1, CYLC1, CYRIB, CZIB, DAW1, DBR1, DCAF4, DCAF4L1, DCAF4L2, DCAF6, DCPS, DCTN5, DDX1, DDX11, DDX21, DDX24, DDX27, DDX31, DDX39B, DDX47, DDX50, DDX55, DDX56, DDX6, DDX60, DDX60L, DEGS1, DEGS2, DENND4A, DENND4C, DENND5B, DGKH, DGLUCY, DHFR, DHFR2, DISP1, DKC1, DMD, DMXL2, DNAAF9, DNAH12, DNAH6, DNAH8, DNAJA1, DNAJC16, DNAJC27, DNAJC3, DNM3, DNTTIP2, DOCK1, DOCK8, DOHH, DOP1B, DPH7, DPYD, DUSP26, DYRK3, ECI1, EDEM2, EEF1A1, EEF1A2, EEF1B2, EEF1D, EEF2, EFHB, EFL1, EHMT2, EIF1AX, EIF2AK3, EIF2AK4, EIF2B5, EIF2S2, EIF3A, EIF3G, EIF3I, EIF3L, EIF4A1, EIF4A2, EIF4E, EIF4G1, EIF4G2, EIF4G3, EIF5, EIF5A, EIF5A2, ELMOD1, ELMOD3, ELP1, EML6, ENDOV, ENOPH1, ENPEP, ENTHD1, EP400, EPRS1, EPX, ERBB4, ERBIN, ERCC5, ERCC6, ERO1B, ETFDH, EXD2, EXD3, EXOC6B, FAF1, FARSA, FASTKD4, FBL, FBLL1, FBXL17, FBXL4, FBXO3, FBXO7, FHIT, FHOD3, FIG4, FILIP1, FIP1L1, FKBP5, FNBP1, FNBP4, FRY, FUBP1, FUBP3, FURIN, FZR1, G3BP1, G3BP2, GABBR1, GALNT13, GCN1, GID8, GLDC, GLRX3, GLRX5, GNA15, GNAI3, GNB1L, GNL2, GNL3, GNPTAB, GPN1, GPR107, GPX4, GPX5, GSK3B, GSR, GSTA1, GSTO1, GTF2A1, GTF2F2, GTF2H2C, GUK1, HACD3, HACE1, HCN3, HEBP1, HECW2, HIBADH, HNRNPA0, HNRNPA1, HNRNPA1L2, HNRNPA2B1, HNRNPA3, HNRNPAB, HNRNPD, HNRNPDL, HNRNPM, HNRNPU, HPSE2, HS3ST4, HSD17B4, HSP90AA1, HSP90AB1, HSP90B1, HSPA13, HSPA1A, HSPA1B, HSPA1L, HSPA2, HSPA6, HSPA8, HSPA9, HSPBAP1, HSPD1, HTRA1, HTRA2, HTRA3, HTRA4, HYDIN, HYOU1, IARS1, IARS2, IBTK, IDI2, IFRD2, IFT122, IGF2BP3, IGHMBP2, ILKAP, IMMP2L, IMMT, IMPDH1, IMPDH2, INPP5A, INPP5B, INTS3, INTS4, INTS7, IPMK, IPO5, IPO7, ITGBL1, ITSN2, JARID2, KARS1, KCMF1, KCNK10, KCNS3, KCTD7, KDM2A, KDM3A, KDM4A, KHDC4, KHSRP, KIF11, KIF13A, KIF13B, KIF16B, KIF18A, KIF22, KIF27, KIF2A, KIF2C, KIF4A, KIF4B, KIF9, KIFC2, KPNA4, KPNB1, KRI1, LCAT, LCLAT1, LCMT1, LCMT2, LIN54, LIN9, LMBRD1, LOXHD1, LRBA, LRMDA, LRRC28, LRRC51, LSM14B, LSM2, LSM4, LSM5, LTBP1, LTN1, MAN1A1, MAN1B1, MAP2K4, MAP3K1, MAP3K11, MAP3K13, MAP3K4, MAP4K3, MAPK15, MAPK4, MAPK6, MARCHF1, MARS1, MAST4, MAT2B, MBD4, MBOAT2, MCM3AP, MCM7, MCTP1, ME1, MED13, MEMO1, MEOX2, METTL22, METTL2A, METTL2B, METTL4, METTL5, METTL8, MFSD11, MIB1, MICU1, MICU2, MID1, MIPEP, MKNK1, MKNK2, MLYCD, MNAT1, MOGAT1, MORC1, MPO, MRPL3, MRPS9, MSH4, MSH6, MSI2, MTERF3, MTG2, MTOR, MTPAP, MUTYH, MYL4, MYLK, MYLK2, MYLK3, MYLK4, MYO1C, MYO6, N4BP2L1, NAALADL2, NACA, NADSYN1, NAP1L1, NAP1L2, NAP1L3, NAP1L4, NAP1L5, NBEA, NBEAL1, NCALD, NCAPD2, NCAPD3, NCAPH2, NDC1, NDST1, NDUFAF6, NEDD1, NEDD4, NEDD8, NEK5, NENF, NFKBIZ, NGDN, NHP2, NIFK, NME5, NOB1, NOP2, NOP53, NOP56, NOP58, NOP9, NOTCH1, NOTCH2, NOTCH3, NQO1, NSD1, NSD2, NSD3, NSF, NSRP1, NTAQ1, NUCLEOLIN, NUDT13, NUDT5, NUP155, NUP210L, NUP54, NUP98, ODAD3, ODC1, ODR4, OLA1, OPLAH, ORC6, OSBP2, OSBPL10, OSBPL9, OSCP1, OVGP1, OXSR1, P4HB, PA2G4, PABPC1, PABPC1L, PABPC1L2A, PABPC1L2B, PABPC3, PABPC4, PABPC5, PACRG, PACS1, PAFAH1B1, PAK2, PAXIP1, PCNA, PCSK2, PCSK5, PCSK6, PCSK7, PCYT2, PDCD11, PDCD5, PDE1C, PDE6D, PDIA2, PDIA3, PDILT, PDS5A, PDS5B, PDSS1, PEPD, PEX12, PEX7, PGM1, PGP, PGS1, PHB2, PHEX, PHF8, PHKG1, PHLPP2, PIGN, PIK3CA, PIK3CB, PIP5K1A, PIR, PITPNC1, PIWIL2, PKHD1, PKLR, PKM, PKN2, PLA2G15, PLCB1, PLCD4, PLD1, PNKD, POLA1, POLE, POLR2B, POLR2K, POLR3C, POR, POT1, PPAN, PPAT, PPIP5K1, PPM1B, PPM1H, PPME1, PPP1CA, PPP1CC, PPP1R12B, PPP1R13B, PPP1R8, PPP2R3C, PPP2R5A, PPP2R5E, PRCP, PRDX3, PRIM1, PRIM2, PRKAA1, PRKCSH, PRMT7, PRMT8, PRP4K, PRPF38A, PRPF39, PRPF8, PRPS2, PRPSAP1, PSD3, PSMD1, PSMD11, PSMD3, PSMD7, PTBP2, PTER, PTPN20, PUF60, PUM1, PUS7, PWP2, QTRT2, RAB26, RAB2B, RAB30, RAB3GAP1, RAB3GAP2, RABEPK, RABGAP1L, RABGEF1, RABGGTB, RABIF, RACK1, RAD18, RAE1, RAF1, RALGAPA1, RALGPS1, RANBP1, RANBP17, RANBP6, RAP1B, RBFOX1, RBKS, RBM11, RBM3, RBM34, RBM39, RBMX, RBMXL1, RBMXL2, RBMXL3, RBMY1A1, RBMY1B, RBMY1D, RBMY1E, RBMY1F, RBMY1J, RCC1, REPS2, RERE, RHBDD1, RHBDL1, RHBDL3, RHPN2, RNF10, RNF111, RNF114, RNF144B, RNF41, RNGTT, ROCK2, RPF2, RPGR, RPL10, RPL10A, RPL10L, RPL11, RPL12, RPL13, RPL13A, RPL14, RPL15, RPL17-C18orf32, RPL18, RPL18A, RPL21, RPL22, RPL22L1, RPL23, RPL23A, RPL24, RPL26, RPL26L1, RPL27A, RPL28, RPL3, RPL30, RPL32, RPL34, RPL36A, RPL36AL, RPL37, RPL39, RPL39L, RPL3L, RPL4, RPL5, RPL6, RPL7, RPL7A, RPL7L1, RPL8, RPLP0, RPLP2, RPS11, RPS12, RPS13, RPS15, RPS15A, RPS16, RPS17, RPS2, RPS20, RPS23, RPS25, RPS26, RPS27A, RPS29, RPS3, RPS3A, RPS4X, RPS4Y1, RPS5, RPS7, RPS8, RPS9, RPSA, RPTOR, RRM1, RRM2, RRM2B, RSL1D1, RTF2, RTN1, RTN4IP1, SAC3D1, SAR1A, SAR1B, SARS1, SDAD1, SEC14L3, SEC24A, SEC61A2, SELENOF, SENP1, SENP7, SERINC5, SETBP1, SETD2, SF3A2, SF3B1, SF3B2, SF3B3, SF3B4, SFSWAP, SGK1, SH3KBP1, SHMT1, SIAH3, SIL1, SIN3A, SIN3B, SLC12A7, SLC1A5, SLC23A2, SLC24A4, SLC25A14, SLC25A16, SLC25A3, SLC25A33, SLC25A43, SLC29A3, SLC2A13, SLC2A5, SLC30A4, SLC37A3, SLC39A11, SLC43A2, SLC47A1, SLC49A4, SLC4A10, SLC68A1, SLC8A1, SLC8B1, SLC9A4, SLMAP, SMARCA1, SMARCA2, SMARCAD1, SMC2, SMC3, SMC4, SMCHD1, SMG1, SND1, SNED1, SNRNP200, SNRNP70, SNRPB, SNRPE, SNRPG, SNRPN, SNX2, SNX3, SOD1, SOX7, SPATA20, SPATA31H1, SPCS3, SPEN, SPOP, SPTBN4, SRCAP, SRM, SRP9, SRRM1, SRRM4, SRRM5, SRSF3, SRSF7, SSH2, SSRP1, STAG2, STAM, STARD9, STK33, STT3A, STX2, STX3, STXBP1, STXBP6, SUCLG1, SUGT1, SV2C, SVOPL, SYMPK, SYNCRIP, TAF1, TAF1L, TAF4B, TAOK2, TAP1, TAP2, TARDBP, TARS3, TATDN1, TBC1D19, TBCK, TBXAS1, TCP1, TESK2, TESMIN, TEX11, TEX2, TEX264, TGIF1, THADA, TIMM8B, TIMM9, TINAG, TIPIN, TLK1, TMEM167A, TMEM245, TMEM50A, TMEM62, TMEM63C, TMF1, TMTC1, TMX1, TNPO2, TOP2A, TOP2B, TOP3B, TP53I3, TPT1, TRAP1, TRAPPC8, TRAPPC9, TRIM24, TRMO, TRMT1, TRMT10C, TRO, TRPC4AP, TRRAP, TSR1, TTLL11, TTLL13, TTLL9, TUT1, U2AF1, U2AF1L4, UBA1, UBA52, UBB, UBC, UBE2D3, UBE2E2, UBE2G1, UBE4A, UBR5, UBTD2, UCHL5, UCP3, UGP2, ULK4, UNC45B, URB1, USO1, USP10, USP32, USP34, USP4, UTP18, UTP20, UTP25, UVRAG, VAT1L, VCP, VPS13B, VPS13D, VPS29, VPS35L, VPS39, VPS54, VWA5A, WAPL, WDR17, WDR43, WDR46, WDR7, WEE1, WIPF3, WWP2, XPNPEP3, XPO5, XPO6, XRN2, YARS1, YBX1, YBX3, YRDC, YWHAH, ZC3H3, ZCCHC8, ZDHHC15, ZFAND5, ZFAND6, ZFPL1, ZFYVE26, ZMPSTE24, ZNF157, ZNF679, ZNF716, ZNG1A, ZNG1B, ZNG1C, ZNG1E, ZNG1F, ZPR1, ZRSR2
